Paper: PMC4310257
Source: Rummagene, which extracts columns of genes from supplementary tables. Genes are given as human symbols even where the study used another organism, and not in the table's order.

Column: BMRI2015-298430.nxml--Genes
Caption: Primers and PCR conditions used for cDNA amplification were listed in Tables 1 and **2**  RT-PCR conditions for each primerBeta-actinCD90CD34CD71CD29CD45
Genes (5): CD34, ITGB1, PTPRC, TFRC, THY1
